Paper: PMC11269746
Gene lists read by software from the paper's tables and supplementary files (Rummagene). Names were converted to human gene symbols, whatever the organism studied; row order is not kept.

Column: 42003_2024_6580_MOESM5_ESM.xlsx-Supplementary_Data_3-Unnamed_1
Genes (5): ATP5PF, F2, F3, F5, F7
